Paper: PMC6609311
Source: Rummagene, which extracts columns of genes from supplementary tables. Genes are given as human symbols even where the study used another organism, and not in the table's order.

Column: Table_1.XLSX-Table_S1-Gene
Caption: and three additional families (5%) had multiple reportable variants presenting different modes of inheritance (**Supplementary Table S2**)  Number and proportion of families with reportable variants by mode of inheritance. XLR = X-linked recessive; auto = autosomal  Click here for additional data file
Genes (45): BRWD3, SCN8A, SPG7, SRCAP, MPZ, SLC6A8, GDI1, FRMPD4, TAF1, SMC1A, MED12, CDK5RAP2, ARX, SLC2A1, CCDC22, ITPR1, FOXP2, SATB2, GJC2, ZNF711, KIF1C, PLOD1, USP27X, ABCD1, FGD1, ACSL4, SPR, ATRX, POGZ, CASK, PQBP1, SLC9A6, RERE, OCRL, RTTN, UBE3A, AFF2, TCF20, MECP2, HNRNPH2, KMT2D, DLG3, GRIA3, BCS1L, DKC1
